Paper: PMC12528890
Gene lists read by software from the paper's tables and supplementary files (Rummagene). Names were converted to human gene symbols, whatever the organism studied; row order is not kept.

Column: mmc6.xlsx-Table_S2-Supplementary_Table_2_List_of_ADC_target_genes_and_mRNA_protein_expression_correlation_in_DepMap_21Q4
Genes (60): CD46, FOLH1, PDGFRA, ERBB3, ADAM9, NCAM1, FGFR2, MUC1, ENG, PTK7, MET, TACSTD2, DLL3, CDH3, CEACAM6, SLC44A4, AXL, ITGB6, CDH6, SLITRK6, F3, CLDN18, EGFR, ENPP3, B3GALT5, ERBB2, IGF1R, FAP, MSLN, LRRC15, LGR4, TNFRSF8, GPNMB, VTCN1, FGFR3, FUT2, CD38, TFRC, CEACAM5, ROR2, KIT, SLC39A6, ROR1, LY75, CLDN6, FN1, ALCAM, DPEP3, TPBG, NECTIN4, HAVCR1, LYPD3, SLC34A2, LGR5, GUCY2C, GPR20, CD70, EFNA4, FOLR1, CD248

Column: mmc7.xlsx-Table_S3-Supplementary_Table_3_List_of_ADC_sensitivity_genes_and_mRNA_protein_expression_correlation_in_DepMap_21Q4
Genes (57): ABCC2, CWC27, NANS, UBE2D3, RMC1, CTSC, SLFN11, XPNPEP1, ELF1, CTSS, CAV1, CLTC, ODC1, SH3GLB1, DOT1L, ZNF296, WDR91, PGLS, CTSL, ABCG2, CMAS, TOP1, CTSA, CCZ1, CTNS, TFAP2A, DNM1, SLC47A2, HNRNPF, HSP90AB1, WDR81, MFSD12, MON1A, SLC46A3, CAVIN1, RAB7A, MEN1, MEAF6, KMT2A, DNM2, RCAN2, RHOH, SP2, CCZ1B, GNE, ABCC1, PCNP, SH3GL2, SH3GL1, HIPK1, NKRF, GIGYF2, CTSB, EIF4E2, UBXN4, RAPH1, ABCB1

Column: mmc10.xlsx-Table_S6-Supplementary_Table_6_Prognostic_univariate_and_multivariate_analyses_for_DFS_of_ADC_target_expression_in_STS_types
Genes (62): PDGFRA, DLL3, EGFR, ERBB2, MET, F3, ROR2, IGF1R, LRRC15, SLITRK6, FOLR1, EFNA4, CLDN18, ADAM9, TACSTD2, CDH3, FAP, NECTIN4, CD38, FUT2, ENG, TNFRSF8, B3GALT5, LYPD3, HAVCR1, CEACAM5, TPBG, SLC34A2, VTCN1, CLDN6, ALCAM, FGFR3, AXL, MUC1, LGR5, GPR20, ERBB3, LY75, FGFR2, FN1, ENPP3, LGR4, FOLH1, KIT, CD70, CD46, MRC2, ITGB6, GPNMB, CEACAM6, NCAM1, CDH6, CD276, SLC44A4, ROR1, PTK7, DPEP3, CD248, TFRC, GUCY2C, SLC39A6, MSLN

Column: mmc11.xlsx-Table_S7-Supplementary_Table_7_Pair-wise_correlation_matrix_of_ADC_targets_and_signatures_of_therapeutic_vulnerability_in_all_STS_types
Genes (47): CLDN6, VTCN1, TP63, ROR1, GPNMB, IRF6, FUS, CD248, FAP, DPEP3, CD276, ALCAM, EFNA4, ROR2, TFRC, TPBG, KIT, FGFR2, SLC44A4, PDGFRA, TNFRSF8, PTK7, DLL3, GUCY2C, AXL, LRRC15, CLDN18, FUT2, FN1, MSLN, NCAM1, CD70, B3GALT5, FOLH1, SLC39A6, FGFR3, ADAM9, MET, IGF1R, LGR4, CDH6, MUC1, EGFR, MRC2, CDH3, GPR20, HMBS

Column: mmc15.docx-0-List_of_150_control_genes_used_for_the_batch_normalization
Genes (150): TSFM, MAP4K1, PYHIN1, KIF23, KIF18B, EGR2, CD3G, SPN, MKI67, KIF14, CD96, TRAF3IP3, BUB1, CTDSP2, ZDHHC17, TMEM204, ROPN1, CHMP3, PPP1R12B, NBN, CDCA8, AMPD3, NKG7, TBX21, SIRPG, METTL1, ICOS, HSH2D, CD48, ITGB1BP2, DPP10, MYH11, ZNF831, ROPN1B, TAGLN, CD247, CKAP2L, ASB2, SGO1, KCNQ4, PLAGL1, SLC12A2, CXCR6, ZBP1, LCK, NBL1, JPH2, CD164, CXCR3, CD8A, EEF1AKMT3, IRAG1, BTBD3, SYNPO2, PDE2A, SLAMF7, MYLK, TRAT1, CENPF, PRKCQ, KIF4A, LMO1, NEK2, FASLG, CCL5, KIF20A, DEPDC1, TIGIT, DSTN, KCNMB1, ANKS1A, ASPM, PTPRCAP, LY9, ETV1, CD3D, SPAG5, FOSB, EGR1, NUSAP1, CSRP1, SIT1, ACSL3, DOK6, UBASH3A, MDM2, MYOCD, GLP2R, LTB, ACTG2, CD5, ATP1B1, CD8B, ZAP70, GZMH, MYL9, FBXL22, PRC1, CD52, STIL, SPRY4, BBX, TSPAN2, SLMAP, TSPAN31, CD3E, AKAP1, ALDH1B1, SLA2, NPR3, TBC1D10C, BUB1B, ACAP1, NCAPG, SLAMF6, AHCYL2, SYNM, LMOD1, SLAMF1, MOG, TOP2A, ANO1, RPE65, ANXA3, ADGRG5, NUF2, SORBS1, NPAS4, GZMK, ACTA2, CD2, KIT, S1PR4, EGR3, FOS, ITGAL, KIF11, THEMIS, CUL5, NR4A1, IL2RG, CNN1, RASL12, CDK4, TPX2, GFOD1, TTK, C16orf54, PFKM, CD27
